Paper: PMC10664492
Source: Rummagene, which extracts columns of genes from supplementary tables. Genes are given as human symbols even where the study used another organism, and not in the table's order.

Column: 12989_2023_556_MOESM1_ESM.docx-1-Primary_antibody
Caption: potential of PS-NPs in differentiated SH-SY5Y cells. GF PS-NPs exhibited dose-dependent cytoplasmic accumulation (Fig. **1**)  Additional file 1. Supplementary table and figures
Genes (8): ACTB MAP1LC3A MT-CO2 NDUFB8 PINK1 SDHB ULK1 UQCRC2
